Gene lists read by software from the paper's tables and supplementary files (Rummagene). Names were converted to human gene symbols, whatever the organism studied; row order is not kept.

Genes (6): CRIPTO LEFTY1 NANOG NODAL RPS20 RPS29
Column: 12885_2020_Article_6820.nxml--Gene
Caption: purification kit (Macherey-Nagel, Düren, Germany), respectively. cDNA was synthesised using 1 μg mRNA, a dT**2**  Primer sequencesOCT4 (POU5F1)NANOGNODALCRIPTOLEFTY1RPS20RPS29

Paper: PMC7181506
